Source: Rummagene, which extracts columns of genes from supplementary tables. Genes are given as human symbols even where the study used another organism, and not in the table's order.

Genes (8): HPRT1, COL1A1, CDKN1A, PCNA, CDKN2A, CDKN2B, MMP9, IL6
Column: v1.xml-Table_2-Gene

Paper: PMC8579862
